Source: Rummagene, which extracts columns of genes from supplementary tables. Genes are given as human symbols even where the study used another organism, and not in the table's order.

Genes (2038): AACS AARS2 AASS ABCA1 ABCC1 ABCC5 ABCD3 ABCD4 ABHD12 ABHD16A ABLIM1 ABR ACAA1 ACADVL ACBD3 ACE ACKR3 ACO1 ACSF2 ACTB ACTL6A ACTR1A ACTR2 ACTR3 ACVR1 ACVR2B ADA2 ADAM10 ADAM19 ADAM9 ADAMTS1 ADAMTS20 ADAMTS3 ADAMTS9 ADD1 ADGRA2 ADGRA3 ADGRG6 ADGRL3 ADI1 ADIPOR1 ADIPOR2 ADISSP AFAP1 AFF4 AFG3L2 AGBL5 AGL AGPAT4 AGPAT5 AHCYL1 AHCYL2 AHNAK AIDA AIMP2 AK2 AKAP1 AKAP12 AKAP17A AKAP9 AKIRIN2 AKT1 AKT2 ALCAM ALDH2 ALDH4A1 ALDOA ALOX5 ALPK2 AMD1 AMMECR1L AMOT AMPD2 ANAPC4 ANAPC5 ANGEL1 ANGEL2 ANGPT1 ANK2 ANKRD50 ANP32E ANTXR2 ANXA1 ANXA11 ANXA2 ANXA3 ANXA6 AP1AR AP1B1 AP1G1 AP1M2 AP2A1 AP2M1 AP5M1 APBB2 APCDD1 APELA APLNR APLP2 APPBP2 AQP1 AQP3 ARF1 ARF4 ARF5 ARF6 ARFGAP2 ARFGEF1 ARFGEF2 ARFIP2 ARHGAP12 ARHGAP21 ARHGAP29 ARHGAP4 ARHGAP45 ARHGEF1 ARHGEF10 ARHGEF11 ARHGEF12 ARHGEF17 ARHGEF2 ARHGEF3 ARID1A ARID3B ARL1 ARL2BP ARL6IP1 ARL8A ARL8B ARMC9 ARPC1A ARPC2 ARPC5 ARSI ASAP1 ASAP3 ASCC2 ASNS ASRGL1 ASXL1 ASXL2 ATAD3B ATF3 ATF6 ATF7 ATG13 ATG3 ATIC ATL2 ATL3 ATMIN ATP12A ATP13A2 ATP1B1 ATP1B3 ATP2A2 ATP2B1 ATP2B4 ATP2C1 ATP5IF1 ATP5MC1 ATP6AP2 ATP6V0C ATP6V0D1 ATP6V0E1 ATP6V0E2 ATP6V1C2 ATP6V1F ATP6V1G1 ATP6V1H ATP7B ATP8A1 ATP8B2 ATP9B ATRAID ATXN7L3 AURKAIP1 B2M B3GNT2 B4GALT1 BABAM1 BACE1 BAHCC1 BAIAP3 BAMBI BARD1 BAZ1B BAZ2B BCAR3 BEND4 BFAR BICD1 BIRC6 BLM BLTP2 BMF BMP2K BMP6 BMPER BMPR1A BNIP2 BOD1L1 BPNT2 BRAF BRI3 BRPF3 BRWD1 BRWD3 BSCL2 BTG2 BUB3 C19orf53 C1orf115 C5orf24 C6orf62 C6orf89 C9orf72 CA8 CAB39 CABLES1 CACNA2D2 CACUL1 CALCOCO1 CALM2 CALM3 CALR CALU CAMK2D CAMSAP2 CAMSAP3 CAP1 CAPN2 CAPRIN1 CAPRIN2 CARHSP1 CARM1 CARS1 CASP2 CASP8 CBFA2T2 CBLB CBX3 CCDC71L CCDC88C CCM2 CCNB1IP1 CCNB2 CCNC CCNDBP1 CCNG1 CCNI CCNYL1 CCPG1 CCT3 CCT8 CD38 CD55 CD63 CD81 CD99 CDC14B CDC25A CDC27 CDC37L1 CDC42 CDC42EP4 CDC50A CDC6 CDCA2 CDCA7 CDH1 CDH2 CDH3 CDK18 CDK2AP1 CDK2AP2 CDK5RAP2 CDON CDS2 CDV3 CDX1 CEBPA CELF1 CELSR3 CENPA CENPU CENPV CEP120 CEP135 CEP164 CEP192 CEP68 CEPT1 CERS6 CERT1 CFAP298 CFLAR CGGBP1 CHAF1A CHD1L CHD2 CHD6 CHD9 CHEK1 CHMP2B CHMP3 CHORDC1 CHPF CHPF2 CHST11 CHST12 CHSY3 CIC CILK1 CIMAP3 CIT CIZ1 CKAP2L CKAP5 CKS2 CLASP1 CLCN3 CLCN5 CLDN4 CLDN7 CLIP4 CLPX CLVS2 CMAS CMTM4 CMTR1 CNDP2 CNIH3 CNIH4 CNOT11 CNOT8 CNP CNTLN COBLL1 COG2 COG6 COG8 COL15A1 COL17A1 COL27A1 COL2A1 COL4A1 COLEC12 COPB2 COPE COPG1 COPS8 COPZ1 CORO1B COX20 COX7A2L CPAP CPD CPEB1 CPNE3 CPSF3 CPSF4 CPSF6 CREB1 CREB3L1 CREB3L2 CREBBP CREBL2 CRIP2 CRKL CRLS1 CROCC CRTAP CSE1L CSNK1A1 CSRNP1 CST3 CTCF CTDSP1 CTDSPL2 CTNND1 CTSB CTSC CTSV CUL4A CUL7 CXCR4 CYB5A CYB5R3 CYP1B1 CYP4X1 CYP51A1 CYRIB CYTH2 DAAM1 DAB2 DAB2IP DAD1 DAG1 DAP DAPK1 DAPK3 DAXX DBF4 DBI DBNL DCAF13 DCAF15 DCAF6 DCHS1 DCP1A DCPH1 DCTN1 DCTN5 DCUN1D5 DDB2 DDHD1 DDIT4 DDR2 DDX10 DDX21 DDX5 DDX6 DEGS1 DENND4C DENND5A DENR DEPDC1B DEPP1 DERA DGAT1 DHX15 DHX34 DHX36 DHX38 DIO2 DIP2A DIXDC1 DKC1 DKK1 DLC1 DLG1 DLG5 DMD DMPK DMXL1 DNAJA1 DNAJA2 DNAJC13 DNAJC14 DNAJC15 DNAJC3 DNAJC9 DNM1L DNMT3A DOCK11 DOCK4 DOCK6 DOK4 DPF2 DPP8 DPY19L1 DPY19L3 DPY19L4 DR1 DRAP1 DSP DTL DTWD2 DTX4 DUSP1 DUSP22 DUSP5 DUSP7 DYRK2 DZIP3 E2F3 ECHDC2 ECM1 EDF1 EEA1 EEF1A1 EEF1B2 EEF1G EFCAB14 EFEMP2 EFHD1 EFL1 EFNB1 EGFLAM EGFR EGR2 EHBP1 EHD1 EHD3 EIF1AX EIF2AK2 EIF3D EIF3H EIF3M EIF5B ELAC2 ELAPOR2 ELK1 ELK3 ELMO1 ELOB ELOVL1 ELOVL4 ELOVL6 ELP1 EMB EMC2 EMC7 EMG1 EMILIN1 EMILIN2 EMP3 ENC1 ENDOD1 ENPP2 ENTPD4 ENTREP3 EPB41 EPB41L2 EPCAM EPG5 EPHA4 EPHA7 EPHB3 EPHB4 EPPK1 EPRS1 ERBB3 ERBIN ERP44 ESCO1 ESRP1 ESRP2 ESYT1 ESYT2 ETFB ETV3 ETV4 ETV5 EVX1 EXOC1 EXOC4 EXT1 EXT2 EZR F11R F2RL1 F3 FAAH FADS3 FAM110B FAM13A FAM168A FAM171A1 FAM193B FAM20A FAM20B FAM219B FAM222B FAM241A FAM89A FANCI FAP FARSA FASTK FBH1 FBLN1 FBLN2 FBRS FBXL19 FBXL4 FBXL5 FBXO11 FBXO22 FBXO28 FBXO45 FDX1 FDXR FEM1C FER FEZ2 FGFR3 FGFR4 FHIP2B FJX1 FKBP14 FKBP3 FLNB FLRT2 FLRT3 FMNL2 FMNL3 FN1 FNBP1 FNBP1L FNDC3A FNDC3B FOSL2 FOXH1 FOXN2 FOXO3 FRAS1 FRAT2 FREM2 FRMD6 FRYL FUT4 FXR2 FZD4 GABARAPL1 GABARAPL2 GABRQ GADD45G GALC GALNT1 GALNT10 GALNT6 GAPDH GAPVD1 GART GAS6 GAS7 GATA4 GBA1 GBF1 GCA GCNT1 GCNT2 GDE1 GEMIN4 GEMIN5 GET4 GFPT1 GFUS GGA1 GINS1 GINS2 GINS4 GLB1 GLCE GLDC GLO1 GLRX GM2A GMNN GMPPA GMPPB GNA13 GNAL GNAQ GNB1 GNB2 GNPTAB GOLGA5 GOLIM4 GOLPH3L GON4L GOPC GORASP2 GOT2 GPATCH2 GPATCH4 GPBP1 GPBP1L1 GPD2 GPI GPR161 GPR55 GPRC5A GPRC5C GPX8 GRAMD4 GRB10 GREB1 GREM2 GRHL3 GRK6 GRWD1 GSN GSTA4 GSTP1 GTF2F2 GTF2I GTF3A GTF3C2 GTF3C5 GTPBP2 GTPBP4 GUCY1A1 H2AC25 H2AJ H2AZ2 H3-3A H3-3B H6PD HABP2 HABP4 HACD2 HADH HADHB HAPLN1 HARS2 HDAC9 HDLBP HEATR1 HEATR5A HEATR5B HECTD1 HECW2 HERC1 HERC4 HERC5 HERPUD1 HGF HGSNAT HHIP HHIPL2 HIP1 HIVEP1 HLA-E HMCES HMG20B HMGA1 HMGCS2 HMGN3 HNRNPAB HNRNPD HNRNPF HNRNPH2 HNRNPH3 HNRNPL HNRNPR HOOK1 HOPX HPGD HS2ST1 HS3ST1 HSD17B12 HSPA12A HSPA13 HSPA4 HSPA5 HSPB1 HSPD1 HUNK HUWE1 HYCC1 IBTK ID1 ID2 ID4 IFRD1 IFRD2 IFT172 IGF1 IGF2R IGFBP3 IGSF1 IGSF10 IGSF9 IL13RA1 IL1R1 IL4R IL6R IL7R ILK ILRUN IMP3 INO80 INPP4A INPPL1 IP6K1 IPO11 IQCB1 IQGAP1 IQGAP3 IQSEC1 IRAG1 ISCA1 ISL1 ITCH ITGA1 ITGA6 ITGAV ITGB1 ITGB4 ITGB8 ITLN2 ITM2C ITPKB JARID2 JCAD JKAMP JMJD1C JUND JUP KANK1 KAT7 KAZN KBTBD2 KCNC4 KCNK12 KCNK13 KCNQ3 KCTD20 KDELR2 KDM3B KDM4A KDM6B KDR KHNYN KHSRP KIAA0232 KIAA1328 KIAA1671 KIDINS220 KIF14 KIF23 KIF26B KIF2A KIF3A KIF3B KIF3C KIFAP3 KIFC1 KIRREL1 KIT KLC2 KLF6 KLF7 KLHDC2 KLHL5 KLHL7 KLHL9 KLRG2 KMT5A KPNA1 KPNA5 KRAS KREMEN1 KRI1 KRR1 KRT8 LACTB LAD1 LAMA1 LAMA4 LAMB1 LAMC1 LAMTOR4 LANCL2 LAPTM4A LARP1B LARP6 LARS1 LAS1L LASP1 LBH LCP1 LDHB LDLR LEMD2 LEPROT LGMN LGR4 LGR5 LIFR LIMA1 LIMK2 LIX1 LLGL2 LMAN1 LMBRD2 LMNA LMNB1 LMO4 LNPEP LNPK LOXL2 LRATD2 LRCH1 LRCH4 LRFN4 LRFN5 LRP1 LRP10 LRP12 LRP2 LRP4 LRPAP1 LRRC41 LRRC59 LRRFIP2 LSM4 LSR LSS LTN1 LUC7L2 LUC7L3 LYPLA1 LYST MAB21L2 MACROH2A1 MACROH2A2 MAD2L2 MAEA MAGED1 MAGED2 MAGEF1 MAGT1 MALT1 MAN1A1 MANBA MANEA MANF MAP1B MAP2K1 MAP2K4 MAP3K21 MAP3K7 MAP3K9 MAP4 MAP4K3 MAP4K4 MAP7 MAP9 MAPK14 MAPK1IP1L MAPK8IP3 MAPKBP1 MARK1 MARK3 MARVELD1 MAST2 MATN2 MAU2 MAVS MAX MBD1 MBD5 MBP MCCC2 MCL1 MCM10 MCM2 MCM3 MCM4 MCM6 MCOLN3 MCRS1 ME1 MEA1 MEF2A MESD MEST METAP2 METTL16 METTL21A METTL9 MEX3C MFHAS1 MGAT1 MGAT2 MGAT5 MGST1 MICAL2 MIIP MINDY2 MIOS MKLN1 MKRN1 MLEC MLLT11 MLLT3 MMAB MMD MME MMP1 MMP15 MMP16 MMP2 MMUT MOB1B MOGS MON2 MORC4 MOV10 MPC2 MPG MPHOSPH8 MPV17L MPZL1 MRC2 MROH1 MRPL11 MRPL16 MRPL18 MRPL28 MRPL3 MRPL32 MRPL4 MRPL42 MRPL50 MRPL51 MRPS15 MRPS21 MRPS26 MRPS9 MRS2 MSC MSH6 MSI1 MSL2 MSTO1 MSX2 MTA2 MTA3 MTCH2 MTDH MTHFD1L MTMR12 MTPN MTREX MTSS2 MUC4 MUS81 MXD4 MYBL2 MYH10 MYH9 MYL12B MYO10 MYO18A MYO1B MYO5C MYO9A NAA15 NAA50 NAALAD2 NACA NADK2 NAF1 NAGK NANOG NAP1L4 NAPA NARS1 NASP NAT10 NATD1 NAV2 NAXD NBEAL2 NBL1 NBPF1 NBPF12 NCAM1 NCBP1 NCBP2 NCK2 NCKAP5L NCOA2 NCOA3 NCSTN NDFIP1 NDST1 NDUFAB1 NDUFAF7 NDUFB4 NDUFS8 NECAB1 NEDD1 NEDD4 NEK3 NEK7 NEU1 NFATC2IP NFKB2 NHERF1 NHP2 NID1 NIPA1 NIPA2 NIPSNAP1 NME2 NOL7 NOLC1 NOP10 NOP2 NPFFR2 NRBP2 NRCAM NRDC NRK NRSN2 NSA2 NSMAF NSUN2 NTRK3 NTS NUCB2 NUCLEOLIN NUDC NUDCD1 NUDCD3 NUDT4 NUMB NUP205 NUP54 NUP88 NUP98 NUS1 NXF1 OAT OCLN ODF2 ODR4 OLA1 OLFM2 OLFML2B OLFML3 ORAI1 ORC1 ORC2 ORMDL3 OS9 OSBP OSBPL2 OSBPL3 OSBPL9 OST4 OSTC OSTM1 OTUB1 OTUD4 OTUD5 OTUD6B OXA1L OXSR1 P3H1 P3H2 P3H4 P4HA1 P4HA2 P4HB PA2G4 PABPC1L PABPN1 PACSIN2 PAF1 PAFAH1B1 PAICS PAIP1 PAK2 PALLD PAMR1 PAPOLA PAPSS1 PARM1 PARVA PATL1 PAWR PBX2 PBXIP1 PCDH10 PCDH17 PCDH9 PCDHGC3 PCMT1 PCMTD1 PCMTD2 PCNT PCNX3 PCNX4 PCOLCE2 PCP4L1 PCSK1N PCTP PCYOX1 PCYT1A PDAP1 PDCD2 PDCD4 PDE2A PDE7A PDGFRB PDHA1 PDHB PDIA4 PDIA5 PDLIM7 PDP1 PDPN PDZD2 PDZD8 PDZK1 PDZRN3 PEG10 PEMT PFKP PGD PGK1 PGLS PGM1 PGM2L1 PHB1 PHF12 PHF20 PHF20L1 PHF8 PHKB PHLDA3 PHLPP1 PI4K2A PI4KA PI4KB PICALM PID1 PIEZO2 PIGC PIGG PIGK PIGO PIGT PIH1D1 PIK3R2 PIKFYVE PIM1 PIM2 PIP4K2C PIP5K1A PITPNM2 PITRM1 PITX2 PKDCC PKM PKN2 PKP2 PLA2G12A PLCE1 PLEC PLEKHA1 PLEKHB2 PLEKHG2 PLEKHO1 PLIN3 PLK1 PLOD1 PLOD2 PLPP1 PLS3 PLXNA2 PMVK PNKD PNKP PNN PNP PNRC2 PODXL POFUT2 POLA1 POLD1 POLE POLE3 POLR1D POLR1F POLR3D POLR3E POMGNT1 POP7 POSTN PPA1 PPFIBP2 PPIA PPIB PPID PPL PPM1A PPM1B PPM1F PPM1K PPP1R10 PPP1R12A PPP1R12B PPP1R3B PPP1R8 PPP1R9A PPP1R9B PPP2R1A PPP2R2D PPP2R3A PPP2R5A PPP4R2 PPTC7 PQBP1 PRCC PRDM1 PRDM2 PRDX4 PRDX6 PREP PREX2 PRKAA1 PRKAB2 PRKACA PRKACB PRKAR1A PRLR PRMT2IP PRMT3 PRMT7 PRODH PROM1 PRPF38B PRR15 PRRC1 PRRC2B PRRC2C PRSS12 PRSS23 PRSS35 PRSS8 PSAT1 PSEN1 PSEN2 PSMA3 PSMB3 PSMB4 PSMD11 PSMD14 PSMD8 PSTPIP2 PTBP2 PTBP3 PTDSS1 PTDSS2 PTGES3 PTGFRN PTK2 PTK2B PTK7 PTN PTPN12 PTPN23 PTPN9 PTPRF PTPRM PTPRU PTTG1IP PUF60 PUM2 PXN PYGB QPCT QPRT R3HDM2 RAB10 RAB11A RAB11B RAB11FIP4 RAB13 RAB15 RAB18 RAB1A RAB1B RAB23 RAB29 RAB3B RAB3GAP1 RAB43 RAB5A RAB6A RAB7A RABEP1 RACGAP1 RAD23A RAD50 RAD51 RAD51AP1 RAD54B RAF1 RALB RALGAPA1 RALGDS RALY RAN RAP1B RAP1GDS1 RAPGEF1 RAPGEF2 RAPH1 RARS2 RASA1 RASD1 RASSF2 RAVER1 RBBP9 RBCK1 RBFOX2 RBM15B RBM17 RBM22 RBM23 RBM24 RBM25 RBM26 RBM27 RBM3 RBM6 RBM8A RC3H2 RCAN3 RCOR1 RECK REEP6 REST RFC2 RFC4 RFK RGL1 RGS1 RGS16 RGS2 RGS4 RHBDD2 RHOB RHOBTB2 RHOBTB3 RHOU RIC1 RIC8A RIMKLB RIMOC1 RIN3 RIOK3 RIPK4 RLIM RMP64 RNASET2 RNF11 RNF115 RNF125 RNF126 RNF135 RNF141 RNF146 RNF168 RNF187 RNF20 RNF217 RNF38 RNF6 RNH1 RNPEP ROGDI RPAP1 RPL11 RPL18 RPL18A RPL24 RPL26 RPL27 RPL27A RPL30 RPL31 RPL34 RPL37 RPL37A RPL38 RPL39 RPL9 RPP30 RPRD2 RPS12 RPS15 RPS15A RPS16 RPS19 RPS27A RPS3A RPS6KA2 RPS6KB2 RPS6KC1 RPUSD3 RRAGA RRBP1 RRP15 RRP9 RRS1 RSL24D1 RSPO2 RSPO3 RSPRY1 RSRC2 RTKN2 RTL8C RTN4RL1 RTRAF RUBCN RUFY1 RUNX3 RUSC1 S100A10 S100A11 S100A13 S100A16 S100A6 S1PR1 SACK1D SACK1G SALL2 SALL4 SAMD11 SAMD5 SAMHD1 SAP18 SAR1A SARM1 SAT1 SBNO2 SCAF11 SCAF4 SCAMP2 SCAMP3 SCAMP4 SCARB2 SCLY SCO1 SCYL2 SDC1 SDC2 SDCBP SDHC SEC13 SEC24A SEC24C SEC24D SEC31A SEC61A1 SEC63 SECISBP2L SEH1L SEL1L SEL1L3 SELENOH SELENOT SEMA4D SEMA5A SEMA6A SEMA6D SENP2 SERBP1 SERP1 SERPINE2 SERPING1 SESN3 SETBP1 SETD3 SETD4 SF3A1 SF3B5 SFPQ SFT2D2 SGCB SGK1 SH3D19 SH3GLB1 SH3GLB2 SH3PXD2A SHB SHD SHISA5 SHISAL2B SHMT1 SHPK SHROOM2 SIDT2 SIK2 SINHCAF SIPA1L2 SIRAL2 SKIL SLC11A2 SLC19A3 SLC25A1 SLC25A13 SLC25A16 SLC25A24 SLC25A29 SLC25A3 SLC25A32 SLC25A35 SLC25A4 SLC25A44 SLC25A46 SLC2A3 SLC30A7 SLC30A9 SLC31A1 SLC35A4 SLC35A5 SLC35B1 SLC35B2 SLC36A4 SLC37A4 SLC38A1 SLC38A7 SLC38A9 SLC39A13 SLC39A9 SLC3A2 SLC43A1 SLC44A2 SLC45A4 SLC4A2 SLC4A7 SLC5A3 SLC66A2 SLC66A3 SLC6A6 SLC71A1 SLC75A1 SLC7A8 SLC9A3 SLC9D1 SLCO2A1 SLCO4C1 SMAD2 SMAD6 SMAD9 SMAGP SMARCD1 SMARCD2 SMG5 SMG6 SMPDL3A SNAI2 SNAPC3 SNCA SND1 SNRPA SNRPB SNRPN SNX2 SNX27 SNX3 SNX7 SNX8 SOAT1 SOCS4 SOD1 SORT1 SOSTDC1 SOWAHD SOX13 SOX15 SOX17 SOX4 SOX5 SP3 SPAG7 SPARC SPATA6 SPATS2 SPCS3 SPECC1 SPINT2 SPPL2A SPRED2 SPSB2 SPSB4 SPTB SPTLC2 SREBF1 SREBF2 SREK1IP1 SRF SRGAP1 SRP9 SRPRA SRPX SRPX2 SRSF10 SRSF7 SSBP1 SSBP2 SSH1 SSR1 SSR2 SSR3 ST14 ST3GAL1 ST3GAL5 ST3GAL6 ST6GAL1 ST6GALNAC3 STARD7 STAT2 STAT6 STIM2 STIP1 STK10 STK11 STK17B STK40 STMN1 STOM STON2 STRADA STRAP STRN3 STT3A STT3B STX5 STXBP1 STXBP3 SUCLA2 SUCO SUFU SUMO1 SUPT16H SUPT20H SUPT5H SURF4 SYAP1 SYNE1 SYNE2 SYNPO SYNRG SYPL1 TAB2 TAC3 TACC1 TAF1 TAF1D TAF2 TANC1 TATDN2 TAX1BP1 TAX1BP3 TBC1D14 TBC1D23 TBC1D8B TBCEL TBL2 TBXT TCAF1 TCEA1 TCERG1 TCF21 TCF25 TCF3 TCL1B TCOF1 TCP11L1 TDO2 TEAD1 TEK TET2 TEX10 TEX261 TFAM TFAP2A TFAP2C TFCP2L1 TGFBI TGFBR1 TGFBR2 TGFBR3 TGIF2 THOC5 THOP1 THUMPD1 TIAM1 TICRR TIMELESS TIMM17A TIMM44 TIMM50 TIPARP TIPRL TKT TLE3 TLK1 TLN1 TLNRD1 TM7SF2 TMA7 TMBIM6 TMED4 TMED5 TMEM106B TMEM131 TMEM132A TMEM132B TMEM132C TMEM135 TMEM141 TMEM165 TMEM168 TMEM170A TMEM178A TMEM181 TMEM184B TMEM200A TMEM200B TMEM214 TMEM248 TMEM263 TMEM39A TMEM41B TMEM43 TMEM59 TMEM63A TMEM65 TMEM87A TMF1 TMOD3 TMPRSS11E TMTC1 TMTC3 TMTC4 TNC TNFRSF19 TNFRSF21 TNK2 TNKS2 TNPO3 TNRC18 TNS1 TOM1L1 TOMM40 TOMM6 TOP2B TOPBP1 TOR1AIP1 TOR3A TPM1 TPM4 TPP1 TPST1 TPST2 TRABD2B TRAF3IP2 TRAF4 TRANK1 TRAPPC12 TRAPPC9 TRIM11 TRIM17 TRIM2 TRIM24 TRIM26 TRIM28 TRIM5 TRIM6 TRIM71 TRIP12 TRIP13 TRMT9B TRNP1 TROAP TRPC4AP TRPC6 TRPM7 TRUB1 TSC22D1 TSC22D2 TSEN34 TSG101 TSKU TSPAN13 TSPAN14 TSPAN18 TSPEAR TSR1 TTC1 TTC7A TTF2 TTLL12 TUBA1A TUBA1C TUFM TUFT1 TUSC3 TXNDC12 TXNDC5 TYK2 U2SURP UAP1 UBA1 UBA52 UBALD2 UBAP2 UBE2C UBE2H UBE2N UBE2R2 UBE2S UBE3C UBFD1 UBL3 UBP1 UBR1 UBR3 UBXN4 UFL1 UGCG UGGT1 UGGT2 UGT3A1 UGT3A2 UGT8 UHRF2 ULK1 UNC119 UNC5B UPP1 UQCRB UQCRC1 URB2 USF1 USP22 USP25 USP28 USP32 USP34 USP39 UST UTF1 UTP14C UTP3 UXS1 VAMP8 VANGL2 VAPA VASH2 VAV2 VCP VGLL4 VPS13B VPS26B VPS35 VPS35L VPS36 VPS37C VPS39 VPS72 VRK1 VRK2 VSIG10 VTA1 VWA5A WAPL WASL WBP1L WDFY2 WDHD1 WDR1 WDR33 WDR43 WDR55 WDR62 WDR82 WFS1 WIPI1 WNT3 WNT5B WWP1 XAB2 XBP1 XPR1 XRCC5 XRN1 XRN2 YAP1 YBX1 YIF1A YIPF3 YIPF4 YPEL2 YTHDC1 YTHDF2 YWHAZ YY1AP1 ZBED5 ZBTB10 ZBTB2 ZBTB34 ZBTB7B ZCCHC24 ZDHHC17 ZDHHC23 ZDHHC5 ZDHHC7 ZDHHC9 ZFAND3 ZFAND5 ZFPM1 ZFTA ZFYVE26 ZFYVE9 ZHX2 ZMAT2 ZMAT3 ZMIZ1 ZMIZ2 ZMPSTE24 ZMYM2 ZNF195 ZNF281 ZNF292 ZNF318 ZNF33A ZNF384 ZNF431 ZNF451 ZNF48 ZNF486 ZNF592 ZNF611 ZNF614 ZNF66 ZNF714 ZNF740 ZNF761 ZNF787 ZNF875 ZNF90 ZSWIM4 ZSWIM8 ZWINT
Column: mmc3.xlsx-WGCNA-WGCNA_analyisis_of_CO_PO_union_genes_and_16_modules_kME_0_7_Related_to_Figure_3_and_Figure_S3
Caption: (WGCNA) (Langfelder and Horvath, 2008) and obtained 16 modules across hPGCLC induction (Figure S3B; **Table S2**)  Table S2. WGCNA analysis of CO/PO union genes and GO analysis of genes in selected modules, related to Figures 3 and S3

Genes (16): DNMT3A DNMT3B ETV5 GAPDH GATA4 GATA6 HOXA1 HOXB1 NANOG NANOS3 PRDM1 PRDM14 SOX11 SOX17 SOX2 TFAP2C
Column: mmc8.xlsx-Sheet1-Primers_for_qPCR_used_in_this_study
Caption: Table S7. Primers for qPCR used in this study

Paper: PMC8185471 (part 4 of 4)
